Paper: PMC13403736
Gene lists read by software from the paper's tables and supplementary files (Rummagene). Names were converted to human gene symbols, whatever the organism studied; row order is not kept.

Column: v1.xml--Gene; v2.xml--Gene
Genes (7): CDKN1A, ACTB, SOX2, GAPDH, POU5F1, NANOG, IL6

Column: ADVS-9999-e76740-s002.xlsx-Table_of_Contents-Unnamed_1; ADVS-13-e76740-s002.xlsx-Table_of_Contents-Unnamed_1
Genes (14): CD82, RECK, ST14, ST7, ST18, CADM1, CRYBG1, MMP11, CDK2AP1, IL24, ST13, SDCBP, DENND2B, KLF6

Column: ADVS-9999-e76740-s002.xlsx-ST12-Unnamed_3; ADVS-13-e76740-s002.xlsx-ST12-Unnamed_3
Genes (116): TUBB, GHSR, GNPTAB, NFE2L2, NPY5R, MAP2K1, PDPK1, MAPK14, MDM2, GABRA1, NISCH, TACR3, VDAC2, TOP2A, FNTA, SUV39H1, KCNJ8, TRPV1, PIK3CD, RRM1, CDK1, NR3C1, RARB, ALPL, NPY1R, GRM1, BCL2L1, HTR1D, CNR2, KPNB1, SLC25A4, CHRNA7, OPRD1, CYP2F1, AURKA, DRD2, PRKCB, SMO, ADRA2B, DHFR, ACE, AURKB, HRH1, TACR1, PPARG, ABCB1, MTOR, HSP90AA1, GSK3B, RAF1, VDR, ADRB1, MDM4, FKBP1A, CASP3, BCL2, CACNA1B, ALOX5, OPRK1, CDK4, TOP1, RARA, PGR, HTR3A, CHRM1, DHODH, IL12A, TYR, NFATC1, BIRC5, AR, CACNA1C, EGFR, MET, ABAT, DNMT1, SLC6A3, HDAC3, CCKBR, ADORA1, CAMK2A, HDAC2, CHRM3, AKT1, HTR1B, SSTR4, HTR2A, P2RY12, SELP, PIM1, MMP13, CLCA1, CYSLTR1, SLC29A1, POLR2A, FBP1, SCN5A, ADRB2, MIF, CYP3A4, RARG, IKBKB, GLRA1, ESR1, TP53, ELANE, CYCS, TYMS, HMGCR, PTGS2, SLC6A4, PARP1, PTK2, HIF1A, ATP4A, RIPK1

Column: ADVS-9999-e76740-s002.xlsx-ST17-Unnamed_1; ADVS-13-e76740-s002.xlsx-ST17-Unnamed_1
Genes (872): CLCN5, NUDT5, GGCT, PSMD5, NTRK3, TMED10, SLC25A4, CRADD, GCH1, TTR, DCLRE1B, ZBTB41, PRKCI, LAMP2, NR1H2, AMD1, SKP1, CTBP1, SERPINB5, CYTH4, RNF138, SENP6, GRB2, GCAT, NR2F6, IARS2, FUT1, CDK6, XRCC5, MAPKAPK5, UGDH, MEGF9, GSK3A, ILF3, ZNF521, FGFR2, DACH2, ECH1, IDH2, ADRB2, OTX1, MRPL18, TRRAP, SMARCA4, ZNF785, BCAT1, RAMP1, AKT3, TES, YBX1, CEACAM6, BAG6, CLOCK, ELAVL1, TOP2A, CDK19, RELN, LGALS3, GPR78, GPR183, UGP2, DDR1, HMGCR, RPL8, SGPL1, SMG7, SULT2B1, HLA-DQB1, NPBWR1, RIDA, NR3C1, ABAT, HSPA1A, ERGIC2, PPP2R5A, TP53, MGST2, ITPKB, UBAP2L, CASP2, AKAP9, NDUFAF4, RBBP6, TEK, MELK, VAPA, IL4, BIRC6, GPR39, DGKA, CEACAM7, TAL1, IKBKG, POLD4, OSGEP, SP110, MAP2K4, CD81, ETS1, KAT5, RAB31, RB1, ABCA3, CDCA4, CETN3, NLRP7, PRKAR1A, HYAL2, PIK3R3, CD19, ILK, TNFRSF11A, ETFB, DERA, TRIM24, STAT3, TGFBR1, EGFR, IGF2BP2, PTP4A1, GSTM2, AMPD2, ITGB3, ELL3, CTRB2, SRRM1, BIK, YES1, TBXA2R, H3C2, STAT6, TNFRSF10A, PEX11A, SUFU, PLSCR1, ARHGEF2, TAB3, TYRO3, CD151, ZNF581, RBKS, BCKDHA, TXN, TBPL1, COASY, UBASH3A, SLC39A8, EGF, LRP4, KDM1A, CNOT3, KSR2, EBP, DIAPH2, ARRB1, WT1, CXADR, JAK2, CDC42SE1, PIK3C2A, GALC, BBC3, FANCF, SMARCB1, MOK, PUS10, MAT1A, DYRK1A, HRAS, FBXO11, CETN2, CBX4, TIRAP, TLR7, CERS6, HERPUD1, CYC1, PIK3CB, DNMT3A, CERK, TGFBR2, ALDH7A1, HARS1, HLA-DRB5, TRIM2, LYN, HNF4A, NEK6, NPEPL1, BNIP1, PNKP, SOCS2, ACAD8, PRKRA, CEP55, NR2F1, KDELR3, PDGFRB, CBS, UBA52, IGFBP2, GNAI2, FZD4, TNFRSF21, FBXW7, PRSS3, ALDH3B1, GMNN, RGS2, DNAJB1, WNT1, MET, KIT, CLEC16A, MASP1, TUBB6, CHN1, IL1RAP, MLH1, RRM2, WRN, PRDM7, ACAA1, BAMBI, STK11, SHH, PFKL, CCNA2, SIK1, SALL4, ETFA, NCOA3, APOE, ME1, BRCA2, PDPK1, CTCF, GTF2E2, GPR174, TWIST1, CEACAM4, S100B, DTNA, BTRC, HDAC5, COQ6, MAP2K1, FOXO4, CRABP1, PMS1, FOSL2, IL5, FZD5, CFLAR, CRKL, SERPINB4, PHGDH, DMRTB1, ACAT1, BRAF, ATM, MAPK12, RARA, CDK1, TYMS, TARDBP, SLC16A5, SRSF2, EPHA2, ROCK1, HMGCS1, SLK, EPRS1, IGF1R, PHKG2, NAA25, RIT1, BCL6, TRIB3, RAB1B, HORMAD2, NOD2, PGM1, ATF2, INPP5D, CAPN1, ACTN1, EBNA1BP2, MRGPRD, EZH2, LMNB2, PIAS2, ZNF77, AKT1, RPS6, ARPC2, PTEN, HSD17B11, ZNF791, RAB5A, PPP4R1, CEBPA, ATP1A3, FBXL12, SLC27A3, LRPAP1, DPF1, CPNE3, CREB3L4, RYBP, SCARB1, ARHGAP9, MAP3K5, DARS1, PRKACA, ACACA, TPK1, PPIE, HDAC4, SPP1, MYCN, PUDP, RHOA, RHEB, COPB2, CCND1, ASL, ZNF546, DUSP9, WASHC5, TCIRG1, PIK3R1, MED15, PLAAT4, FGFR4, MAFG, GRB7, MTA1, PMPCB, PRKCD, NUCKS1, DTYMK, POLR1B, FRAT1, PACSIN3, CASP7, TJP1, MAPK1, GSTZ1, TRIM29, NDUFA3, STX1A, PARP1, RASA1, ERGIC1, VCF1, STAT1, PTS, AKR7A2, DFFB, STK16, UIMC1, GSR, ENPP1, CXCL1, U2AF1, HSP90B1, ALDH4A1, ZBTB24, HSP90AB1, TEAD2, MAP2K2, B4GALT1, PTCH1, GNB5, SRPRB, MAPK9, ARF4, CTTNBP2, DDX39B, PDGFRA, PPIA, CEBPD, ZMIZ1, SGK3, RBM10, HLA-DRA, PRR5L, RNMT, MYC, KDM5A, TUBB3, IP6K2, AK3, UBAC2, CDK2, CYB5B, TSPAN4, TFDP1, OVCA2, ATIC, LGALS16, UBC, IQGAP1, CXCR4, SCAF8, PAX8, HDAC1, POLE2, TRIM38, HOXC4, MPI, AFF4, GATA3, DNAJA3, TMEM154, ZNF689, NCOA4, PHKA1, ISOC1, SH2B3, CDKN1A, GGT1, GABRG1, PPP2R3A, GNAS, SUB1, FOXQ1, BMI1, EGLN1, RPS6KA3, ADCY9, GSTT1, WFS1, STK25, CREB3L1, PAPSS1, TRIM13, ARHGEF5, BRCA1, SH3GL1, FASLG, TERF1, HSPB1, AXIN2, GTF2A2, BLVRA, SMAD4, CHAF1B, NPTN, SOS1, CARS1, MAP3K1, HIF1A, ALG5, DYNLT3, SCMH1, PMM2, NRAS, CTBP2, EIF2AK3, FRAT2, IGF1, CA12, PTHLH, ZNF324, ERBB2, IL13RA1, RRP12, DHRS3, MED4, TINF2, PCSK9, GPER1, NRK, RPN1, MTSS1, TTK, TFRC, CYCS, CACNA1D, TMED9, LGR6, TUBB2A, PRKDC, DLX3, BARX1, PHF5A, ZNF433, MTHFD2, HIF1AN, SLC7A9, ZNF551, AP2M1, INHBE, KEAP1, UBE3C, MAPK13, ETNK1, KIF11, NDUFA2, MUC1, MAPK14, TPD52L3, CANT1, SS18L1, MEF2C, WWTR1, NFE2L2, BAD, USF1, NSA2, CDCA7L, DCAF8, SOX11, TEAD4, PHB1, CHD1, AURKA, ITPKA, UBE2C, RICTOR, TBC1D2B, HNMT, ZFAND6, ALK, PCGF5, FKBP1A, ST7, RIOK3, GNA12, ZNF217, DLD, AARS1, ZNF623, ZNF572, STRN4, HCN3, CREB1, PPP2CB, DCTN6, KMT2A, NUMA1, PHACTR1, NKX2-1, MYCBP, ARPC5, MDM2, HADH, CHMP2A, CCNG1, RALB, SOAT1, DUSP22, CBX6, RET, AGPAT2, FERMT1, LHX4, RPS3, ALDH9A1, PFAS, GFOD2, CSK, FFAR4, GPR37, ATG5, MSL3, LASP1, LCK, TM9SF2, COPA, CPED1, PYCR1, FADD, RBX1, H2BC5, CDK4, GSTP1, SLC3A1, PCNA, XPC, NR2F2, ERAP2, PAICS, MAX, PSMD4, SLC35A1, RIOK2, P4HB, IKBKE, COPS5, NFKBIB, PRKCA, FLT1, TTC3, HSP90AA1, MARK4, NF1, NNT, AP2A1, PNPO, FDX1, PRLHR, NME1, HSPA5, BCR, EP300, ETV1, ALDOA, TGDS, PIM1, ZFP1, TACC3, YY1, MYO10, PRMT2, MAD2L1BP, NOTCH1, RUVBL1, CASP8, EIF3J, XPNPEP3, CHIC2, PKN1, NDUFA5, PIN1, CCNE2, PRKAG3, TRAF1, SOD1, ID4, BIRC5, BCL2L11, STAT5A, NOD1, KAT6A, PSMA5, STK10, TAF5L, IL20, LIF, PAK4, NDUFS8, RIPK2, H3C1, APC, MSH2, GNB1, TESK1, ATP5F1A, RPA2, ID2, NFKBIL1, RAC1, FEZ1, CA2, GABBR1, ARNT, MAP4K4, SMG1, ERG, TGIF1, INTS12, ZFP36, DNAJB12, CCL3, HSF1, DNPEP, REL, S100A4, CREM, DUSP2, DHRS2, ERLIN1, CAPNS2, CIT, GPR26, MAN2A2, DICER1, POLE, ENTPD6, PHKB, CFD, SPEN, STK33, CNDP2, POLR1C, MED28, GADD45A, USP14, HMGB1, JUN, RGS19, LDHA, FBXO5, XBP1, YAP1, ITGAE, ARAF, UBE2D1, FBP1, MED1, PC, KRAS, SFN, CTH, DCP1A, ZNF684, PDE4D, ZBTB46, CMPK2, RIPK1, HS2ST1, GNE, NAMPT, RAD54L, PPP3CA, KDM4B, RPS6KA1, UMODL1, IDE, NT5C2, ECD, CCNB2, BMPR1A, PRKAR1B, AFP, PPP2R1A, ATP6V0B, AKT2, CACNA1C, MYBL2, INSR, SCNN1A, HSPG2, CBFB, P2RX4, LIPA, FLT3, IL1B, CAPNS1, HAX1, PPARG, FZD7, PRKCZ, HACD3, PIAS1, PTPRF, MST1R, RAF1, HUS1, SRC, XK, ATP1B1, FOXA2, SLC22A5, THADA, TIMP1, CEACAM1, ZNF143, FBXO7, SIRT2, ALMS1, TFAP4, EPHA6, PPP2R2C, HGS, ROCK2, MAGEC2, ITCH, RRM1, PRKAG1, KDR, FOXO1, LRRK2, PRP4K, CASK, PTMS, SMAD2, HEATR1, RYK, POLG2, LRRC59, CCND3, PTK2, ERBB4, CHEK2, PPOX, ICMT, TSC1, MCM3, CASC3, DNTTIP2, GABARAPL1, STAM2, MAP3K9, ALDH1B1, P4HA2, LAMTOR3, GRK5, TSKU, CTLA4, NUMB, LIN28B, ATP5MC1, FURIN, TNIP1, ATR, HBE1, APOA5, ADAT1, CDC42, TRA2B, RPA3, NFKBIA, SKIC8, ATP6V1A, RAP1A, DNM1, CRELD2, MAP3K8, PRMT3, PRCC, PLK2, LGMN, AHCY, RAD9A, AIRE, DSE, HAL, FPGS, TF, CLTB, CTNNB1, TNFRSF18, AURKB, PARP2, RPTOR, RPL15, NPY1R, CBFA2T3, NKX2-3, BCL10, IL15RA, AKR1B1, PLXNA1, AK4, ABL1, THBS1, BCL2, TK1, ADO, IDH3B, ALX1, TBK1, NEK2, ERBB3, E2F1, ENO1, BECN1, GPR156, SEC14L1, APP, FGFR1, RAD51, ATP6V0C, SRSF4, SUCLG2, CREB3L2, RRP8, GYS1

Column: ADVS-9999-e76740-s002.xlsx-ST20-Unnamed_1; ADVS-13-e76740-s002.xlsx-ST20-Unnamed_1
Genes (244): TMEM174, FOS, EZH2, MTHFD2, KRAS, RRM1, MUC1, PCK2, KAT6A, COPA, RBM8A, STC2, KMT2A, MAGEC2, TLK2, ME1, P4HA2, GPR35, PAX8, TUBB6, PSMB5, BUD31, COASY, PDPK1, POLE2, RHEB, MYLK, IL2RB, NCF2, PIM1, RPL8, PGM1, GSK3A, CTRB1, EIF2AK3, WNT1, IL18RAP, DDR1, TP53, PIP4K2C, ATP5F1B, IQGAP1, PDAP1, POLE3, RUVBL1, CASP8, ARAF, RBM10, PIK3R1, CEBPD, CCNB1, MDM2, ZNF273, MAP4K4, CGREF1, VPS72, ASXL1, ABL1, NR2F2, KAT6B, SRSF3, MCM3, SOS1, JADE1, PMM2, GGCT, PTK2, GABBR1, IRGM, ZNF217, HDAC1, HADH, AK4, BRAF, UCK2, POLG2, CANT1, IKBKB, MYC, HRAS, EGFR, KEAP1, POLA1, ERBB4, RIT1, CMAS, RRM2, ATM, WFS1, RBBP6, REL, SH2B3, PRLHR, MLST8, XBP1, NDUFA7, PTEN, BAD, IL20, MST1R, CCNA2, TRAPPC3, HSPA1A, KIF11, SRC, AKT3, PVALB, CTNNB1, PNKP, WT1, AKT1, FGFR2, MAP2K2, GLS, SIRT3, PIK3CB, DVL2, PDGFRB, AKR1B1, SERPINB5, SIAH1, NR3C1, TESK1, RPS6KB1, JUN, RPS6KA1, ACAT2, STK39, ABAT, SRSF2, WNT5A, CBX1, MAPK9, DLD, TPK1, CIT, IGFBP2, INSR, CEACAM6, GLRX, YRDC, PTMS, KDR, NAMPT, BMPR1A, TOP1, ZBTB41, MYBL2, E2F1, KDM5A, TOP2A, KIT, ZEB1, HIF1A, BCR, IMPDH1, IKBKE, UBAC2, NRAS, CDCA8, NOTCH1, SMARCA4, ATP1B1, GNE, TIMP1, GSTP1, UMODL1, SIRT2, STAT6, CRKL, RB1, PPP3CA, UGP2, RALA, RPS6, LRRK2, HNF4A, ZNF567, CDK7, RPL19, TGFBR2, TNFRSF21, PHB2, CSK, KDM1A, ERBB3, ZBTB24, PDHB, TCF12, ID2, PSMD1, NFKBIA, FBXW7, CDK6, FZD4, NF1, RPA2, ARIH2, HSF1, NFE2L2, TRIB1, AK3, SF3B1, RAD51, THBS1, NFKBIB, STAT1, CDK2, MAPK1, CORO1A, FADD, HLA-DRB1, FADS2, CDK1, TMEM154, UGDH, RELA, ATG16L1, BIRC5, RARA, STK11, KDM4A, PPARG, ADAR, NFS1, DNM1, PRDX5, NFYB, TYK2, MAP2K1, ASAH1, PIK3R3, BCL2L1, TFDP1, RAE1, OXCT1, CTSA, EEF2, RAF1, FURIN, HMGCR, CDK4, CLTB, NPTN

Column: ADVS-9999-e76740-s002.xlsx-ST21-Unnamed_1; ADVS-13-e76740-s002.xlsx-ST21-Unnamed_1
Genes (11): CEP135, FAT3, MST1R, MMS19, ACAN, PKDREJ, HERC1, TP53, TRIO, ZNF423, CKAP2L
